Source: Rummagene, which extracts columns of genes from supplementary tables. Genes are given as human symbols even where the study used another organism, and not in the table's order.

Genes (2260): TNKS, GBP4, H1-4, SEC24C, SUMO1, RUNX1, NPEPPS, RPL17, MRFAP1L1, SRRT, LYST, CD2AP, PDZD8, HBG2, ZEB1, TSPYL2, GON4L, QTMAN, FBXL5, CCND3, HK1, EIF3G, EEF1G, NFX1, PPP3CA, RNF44, ERC1, FBXO34, RASA1, MLLT10, TMC8, XPO1, LARP7, NUDT4, GIMAP1, RSF1, MLF2, EGLN2, RPL34, DENND2D, MAP4K4, TCF12, SPAG9, ARHGAP30, BUD31, NUFIP2, DGKA, TAF3, RPS10, SLC9A9, ZBTB38, CCDC47, CCNL1, VPS13D, CYC1, MAP2K1, DOK2, CDK13, STK39, ATF2, IL2RG, COG5, DIP2A, UBAC2, CUL1, HELB, KAT2B, TFAM, CELF1, WAPL, DENND1B, SP3, RAB6A, ID2, IGFBP7, KANSL1, NCF1, PFN1, ACSL3, ATOX1, UTY, SEC61G, DNM2, MAX, EIF3I, AP3B1, CABIN1, MANF, GNLY, FUS, PECAM1, ASCC3, RESF1, PRPF3, ATAD1, RAB1B, HNRNPUL1, PFDN6, TNIK, TNRC6C, UQCC2, MECP2, HIPK2, MT-ND6, ATP11B, CPSF7, AVL9, TRAM1, RPL37A, LY6E, UBE2G2, UBE2H, JUND, AKR1C3, CREBZF, SUPT20H, RASSF3, CLASP2, DCP2, NCKAP1L, PCM1, FRYL, ST8SIA4, USP15, SUDS3, NPAT, TAPBP, LSM12, TAOK3, ANKRD36C, AQR, FCHSD2, UQCRQ, UFM1, OAS2, PDE3B, FUT8, PTMA, UPP1, ASH1L, ANKRD36, LUC7L, NOL7, ARID1B, RAD21, HNRNPM, CBX3, TBCK, CCNI, SLC75A1, UHRF2, RAB29, POLR2J, SEC23A, RPL15, PPP4R3B, FXR1, ZNF394, CHIC2, GLRX, TYROBP, ATXN7L3B, ANAPC16, TMBIM1, WDR1, GPATCH8, NNT, LCP2, HLA-F, PHF11, CCDC91, ARIH2, RLF, YIPF4, RPL27, DCTN4, NFKB1, CST7, N4BP1, CDK12, CDKAL1, U2AF2, BTBD9, TWF2, NDFIP1, DDX5, ACAA2, TMEM50A, STMP1, SPPL2A, ARID2, JUNB, GTF3C6, PRKACB, NONO, ITPR2, MAF, RPLP2, FLOT2, SNRPE, CAPN7, R3HDM1, NFKBIZ, DOCK8, SVIP, XRCC5, MT-ND4L, KLF6, ZNF292, RPL28, UBR1, COX16, HIF1A, ERBIN, FNBP4, BAZ2B, FCER1G, PPBP, FBXO9, AZU1, LPIN1, MARK3, NUP54, ETNK1, RCSD1, HNRNPA2B1, SFI1, TTC17, TGS1, ATP5F1E, SRGN, DDX60L, ENOSF1, PSENEN, ZNRD2, DUSP1, GZMA, NME1, CBLL1, CHMP4A, CD8B, ANXA11, UHMK1, TOX, ARHGAP4, KAT6B, CRTC3, ZNF91, PSMC3, DDX24, ATE1, NAP1L4, KIAA0232, USP36, PCMTD1, TMEM181, SMG7, UQCC3, NHERF1, PFDN4, HLA-DRB5, MYL4, IFI6, HERC1, CHURC1, UBTF, ARFGEF1, TRIR, SF3A1, PHTF2, MT1E, CHD2, MAPKAP1, SPON2, VTI1A, NSMCE2, KMT2A, HNRNPA3, EIF4B, EPS15, CCNL2, CSNK1D, CA2, DOCK10, CLIC3, PDCD6IP, TBC1D22A, COP1, ELMO1, OS9, TANK, TBC1D1, SHISA5, PPP2R5C, ATP5MK, MTR, SMU1, SP140L, IDI1, POMP, RBM25, CAPRIN1, KIFAP3, ATR, TRAPPC9, NAAA, AK1, PPP4R3A, COPS2, SEC24B, TNFAIP8, IARS2, RIF1, RPN1, ARMC8, GYPA, FHIP2A, GFPT1, CSK, OXSR1, KDM6A, ADGRG1, CHD4, NDE1, NEDD9, IRF2, PPP6R2, CSDE1, FBXL20, ROCK1, RIN3, SLC44A2, AFF1, NSD3, DICER1, VAMP8, RPS9, ZNF217, CARD16, NCR3, RPS12, CIRBP, ALOX5AP, ARGLU1, DMTF1, RNF125, PAFAH1B1, FBXO11, FBXW11, PIK3CD, SPOCK2, HLA-B, AIF1, CDK5RAP2, VSIR, MDM2, ARL6IP5, SEC14L1, RPL35, BOD1L1, SECISBP2, RELA, ERCC5, IVNS1ABP, MSI2, AUTS2, PSME4, C1orf162, KIF5B, WSB1, ZNHIT1, TAF1, AREG, POGZ, ZNF652, SEPTIN7, REEP5, CD81, UBE2L3, CYP20A1, RAB5A, GSTK1, ZNF638, DDX17, EIF4A2, UQCRB, FNBP1, LPCAT1, AHSP, IFNGR1, VIM, RPS7, APPBP2, SAFB, KLF1, CCNT2, PDE4B, ATXN2L, ITPR1, SEC63, CD79A, TMEM248, ATP5PO, TM9SF2, CNOT8, PPP1CC, NUP210, LIMD2, ACTR3, TUBB4B, GIT2, PRF1, USP9X, PYHIN1, GNPTAB, ANKRD12, DBF4, SPG11, MRPL47, DCAF7, GGA2, MRPL22, SCAF8, RACK1, KRTCAP2, LRRFIP2, DENND1C, MRPL23, RASGRP1, RALGAPA1, PAM, TNIP1, PPP2R5E, DHX9, SRPRA, SPCS3, CMC1, MAP3K5, ARL15, TRIM44, VPS36, NME4, OSBPL5, TMBIM4, SLAMF6, PDS5A, COMMD10, NUCLEOLIN, MAML2, LLPH, TNFRSF1B, FLII, PKM, SNRPN, MGST3, SBNO1, MRPS12, CRLF3, ZNF207, MYD88, PTPN22, ITCH, SLC4A1, DYNC1H1, NAA15, PLCG2, RPS2, CRYBG1, RAP1GAP2, CKS2, EIF4H, DEFA3, NSA2, LEF1, JTB, ZEB2, AATF, PIK3C3, HMGN4, PHF3, VPS13B, RSU1, PTAR1, KCNAB2, ZC3HAV1, NSMAF, NDUFA5, RPL9, COG3, PUM2, CTDSPL2, ATL3, FGFBP2, ZNF609, CCNH, ZCCHC7, NDUFS5, SLC16A7, SEPTIN6, PPP2R1A, ATAD2B, ETFB, RB1CC1, EML4, SP110, SNX5, YTHDF3, ATXN7, SLC4A7, DEK, SLAIN2, IQSEC1, ANKRD44, SIRAL2, PFKP, ATP5PF, UBB, GLUL, CD46, DDB1, DCTN1, TAGLN2, PDE7A, ARPC1B, TPP1, MYL6, FAM178B, HIPK3, SRSF4, CCPG1, UTRN, PHYKPL, SMARCA5, FXYD5, CLK1, ZNF800, ATF4, ADD3, RALA, UBE2D2, PRTN3, DCAF8, CLSTN3, SNRPA, ILF3, EIF3L, SKP1, ECH1, SERINC3, RAP2B, PSMC1, ERICH1, PTBP3, ADAM17, RAB5C, RGS14, RPTOR, BBX, ANXA5, IRF7, EMD, SMC1A, EZR, FOXP1, NCOA2, TMA7, DIP2B, CAPZA1, ASCL2, PRPF8, EIF3A, TSNAX, UBQLN1, MBNL2, CDC50A, TESPA1, MBNL1, UBAP1, ATXN10, LTAP1, RBX1, CSKMT, DNM1L, CEMIP2, PCBP2, ATP6V0E2, GGNBP2, ARHGAP45, TAOK1, HBA1, ADSS2, THOC7, DERL1, ATM, CD5, RNF115, SLAMF7, RNF38, EHMT1, SUPT6H, GOLGA4, RPS5, RPL21, PTPRCAP, HERC5, LCN2, NR4A2, RPL23A, EPC1, LAMTOR5, FMNL1, S100A11, RPL26, ELP2, SATB1, ABHD17A, USP4, SERPINB9, CHST11, PSMB8, FAM107B, ETS1, MLLT6, EIF2S3, GNPTG, CHD6, LRBA, ACAP2, DARS1, PRKAR1A, ATG5, SMAD3, PRDX5, LCP1, S100A9, KMT2E, MRPL55, SF3B5, RPL31, CNOT1, ZMYND11, KIF2A, CSNK1G3, CBL, ANXA2, HLA-E, MTMR3, UBA2, RPSA, MT1X, CERS2, PTTG1, TMBIM6, LBR, RAP1GDS1, SMYD3, RASAL3, USP8, CD47, ATP6V1E1, TUBA1B, XPO6, GNG5, TNFRSF14, CIAO1, TSPAN14, SLC71A1, RPL22, RER1, DOCK11, ZBTB35, SEC62, MX2, H2AZ1, GBP5, RPL7A, JUN, XAF1, VPS26B, RAB2A, GABARAP, FOS, PPP1CB, PLAAT4, AP2S1, CDC25B, RPS6, PDIA6, HECA, CDC73, BLTP1, RPS26, CARD11, MIB2, HBS1L, RCOR3, PAXX, TBL1XR1, SLC39A10, MACF1, TGFB1, TMEM245, RNF213, MT1F, CDC14A, VRK2, MYO9A, CD160, S1PR1, CDK17, ATF6, CD247, RASA2, PTGDR, OXNAD1, TAX1BP1, CDC42SE1, MCTP2, MYCBP2, SACM1L, USP10, NKTR, SYNE1, AFTPH, SYAP1, THOC3, YTHDC2, MAP7D1, LSM3, ARL8B, NSD1, ANKRD11, NIPBL, ATXN1, TMOD3, ATF7IP, ISG20, USP33, NDUFB8, OFD1, SMCHD1, YWHAB, GNAS, TMX4, TCHP, RPL3, OSBPL8, MT2A, ISG15, SCNM1, HINT2, CNPY2, PRRC2A, PUM3, BEX4, NFAT5, DENND6A, BCL11B, MAP4, RASGRP2, SLC38A10, YBX1, DYNLL1, EEA1, PARP8, SFSWAP, ZNF451, UMAD1, CLSTN1, NIN, TUT4, SPIDR, ZFP36L1, PPP3R1, MCPH1, GYPC, TNKS2, STK4, MTDH, ACIN1, RB1, EXOC2, LIX1L, ITGB2, SMARCA2, FRG1, RNF145, PNRC1, HOPX, RABGAP1L, THOC2, ATP1A1, NR3C1, IGLL1, EIF2S2, DLG1, MTFP1, KIF13B, SLC30A7, ESYT1, SMAP1, MAPK14, MTPN, DNAJA1, CNTRL, CX3CR1, TPM3, RNGTT, FOXJ3, CUTA, TC2N, RETN, SETD5, RPS4X, MBP, SH3BGRL3, HP1BP3, NFATC2, FERMT3, SAMHD1, RPRD2, CD3E, GOSR1, API5, FNTA, VPS53, XPO4, GLS, NDUFAF8, PTPRJ, CDK6, C6orf89, RPAP2, TM9SF3, PLCG1, NDUFA9, MNAT1, TACC1, IFITM3, GTF2E2, FAM120B, CARHSP1, SERINC1, PKN2, PSD4, SMIM10L1, RPS21, RAB14, STIM2, USP9Y, NFATC3, RPL35A, STK10, WDR33, AFF4, NLRC5, SNRPG, SYTL2, GNA13, RNF111, NRBP1, RHOC, BTG2, PRKX, GZMH, MAPRE2, PXN, CDC42, ZFP36, TMED5, PPDPF, HM13, TMEM109, GAK, NCOA3, BRD4, PSMA2, SNRNP200, ARL4C, SLMAP, RANBP1, BAZ1A, SPTAN1, IQGAP1, SNRK, MCM3AP, ZC3H18, RAF1, GRB2, HCLS1, MED13, SRPK2, TRA2B, BRAF, CD84, LIME1, BCAP31, ZZEF1, SYNGR1, LSM5, CFD, HLA-DRB1, EXOC4, SELPLG, STAG1, XRN2, ARID5B, ARAP2, DGKZ, TCEAL8, SYNE2, ADIPOR2, TIAL1, JMJD1C, SOD2, CREM, AHNAK, CTSW, FCRL3, RAB1A, SFMBT2, PRR5L, NSF, POLR2G, SPCS2, GNAI2, MBTPS1, TOMM20, ATP5F1C, WDR7, RPS20, ASXL1, RASSF1, ATXN2, FDPS, PRDM1, CHCHD3, SH2D2A, RC3H1, ZNFX1, SIT1, SLA2, UBE2J1, LST1, NLRP1, SMIM1, ST6GAL1, WIPF1, ERGIC2, SLCO3A1, MYOM2, CD63, CSNK2B, PPP1R2, ARF1, ATP6V0B, CA1, CD3D, SERINC5, PRPF40A, PIBF1, UBE2K, SDHAF2, ZNF148, MOB1A, RAC2, MPHOSPH8, TNPO3, DCAF5, HEMGN, CHD1, RECQL, PPP1R10, SLC2A3, CANX, NBN, ZRANB2, RPS3A, GOLM2, RASSF5, KHDRBS1, HUWE1, BRD2, PRPF6, TAF15, ATP5IF1, DNAJC3, TLE4, NDEL1, MYO1G, DPY30, AKIRIN2, RC3H2, PSMA1, SRRM2, G3BP2, GTF2I, AHCTF1, RPL4, TMC6, ELOVL5, SFPQ, IFNAR2, RPL7, TSEN54, PTGES3, ATP5MC2, P2RY8, GNG2, GPRIN3, ATP2B1, RSBN1, ATP5MF, RSRP1, USP3, WWOX, ERH, LRPPRC, HNRNPU, PHPT1, PPP1R12A, VPS13A, MT-ATP6, SOS1, USP14, CUL3, ICE1, TRANK1, CYTIP, PNRC2, SF3B3, MEF2A, SND1, SAFB2, IPO7, SLC25A36, ARL6IP4, COPE, LY9, TOB1, STIM1, NFATC2IP, NDUFB7, B2M, PCED1B, ENY2, RICTOR, NME2, PPP2R2A, PIN1, NAPRT, RBIS, MAPK1IP1L, ACTG1, PTEN, RNF168, C16orf54, VHL, ARID1A, TAB2, GET3, RNASET2, KDELR1, REST, IL10RA, ZNF506, PPIB, CD55, ANKRD10, ZFP36L2, PIK3C2A, HSPA4, STING1, RAB7A, FAM53B, WDR26, CD69, YME1L1, TGOLN2, SSBP4, AGTPBP1, JAZF1, CYLD, MYO9B, FOXO1, MAP3K8, CPT1A, PPM1G, MAN1A2, TMEM123, SPTLC2, TRPM7, FAU, SEC22B, SARAF, NCALD, USP28, KMT5B, USP25, PSMD1, YES1, BCAS3, ARL2, EIF2AK2, IDS, NOLC1, SYF2, RSRC1, PRKAR2A, PDXDC1, YARS1, KRAS, BCLAF1, THOC1, TNPO1, NAA50, SUPT3H, PRKCQ, HSPD1, PITPNC1, SPEN, ARB2A, ACTR2, PREX1, BLOC1S6, SNRPB, CHD3, HNRNPA1, CELF2, CMPK1, ZDHHC20, FNDC3B, PPWD1, CACUL1, VGLL4, DDOST, FAM111A, BTN3A1, C1GALT1, SBDS, DTD1, CD79B, PTGER4, COPS9, VPS41, PHF20, ARIH1, MT-ND2, CD96, TOMM5, CPSF6, CALR, GPHN, SYNGR2, MRPS33, PARP12, PBRM1, CHMP2A, XIAP, SIPA1, CAMP, ZBTB11, RHOH, SLIRP, PLSCR1, WAS, TGFBR3, SP4, CCL3, GNB1, SIK3, PARP1, OAZ1, RPS27L, SEC13, LPGAT1, PLAC8, QRICH1, ADAM8, TMIGD2, GTF2B, BTAF1, STXBP2, LRP10, CLIP1, RPS27, IWS1, TRIP12, NCOA7, DENND4A, PPP3CC, TIMM13, RPL23, CREB1, APC, FOXN3, MDM4, PATL2, SRP19, HMGN2, PRDM2, GIMAP4, REL, PCBP1, YLPM1, FYN, SIPA1L1, UBA52, FAF1, KLRG1, RPL27A, APBA2, DNAJC8, PARK7, GRAP2, SCAMP2, HLA-DPA1, SPTBN1, FCGRT, TBCA, TIA1, CRY1, HECTD1, VOPP1, PRKCH, DTX3L, CPQ, MGAT4A, FGFR1OP2, PLCB1, TLK1, POM121, RPA3, PSMB1, CKS1B, EIF5, IL7R, ADGRE5, RALGAPB, GRSF1, PPP6R1, ALG13, RORA, PRRC2C, SEMA4D, ACTB, BRWD1, RFTN1, DDX50, RNF7, CD44, HERPUD2, ATRX, NLRC3, SFXN1, WWP2, ZNF24, ETF1, CKLF, KDM3B, NEK7, GOLPH3, F2R, CD53, KLHL24, OGT, ZNF721, MED13L, TRIM4, BABAM1, NGLY1, PARP4, HERC4, ERAP1, STAT5B, VAMP2, NIBAN1, NUDT21, SKAP1, RBMS1, MAP3K2, FBL, SEC61A1, SFT2D2, SUCLG2, TTC3, MT-CO2, SNRNP70, APBB1IP, ZNF708, RPL30, MTCH1, SDAD1, MPC2, SELENOK, CMIP, LBH, OSBPL9, RNASEH2C, ZNF83, RNF138, NF1, CHORDC1, LAPTM5, NPC1, VWA8, JCHAIN, TFDP2, OPTN, CCSER2, PMF1, MZB1, NOP53, G3BP1, KLF12, FLT3LG, ARRB2, KLRF1, DHX30, ELF1, SF3B1, IL6ST, VCPIP1, LENG8, COX7C, FBXW7, NOP10, SLFN12L, MORC3, LAMP1, TNRC6B, SELL, RNF19A, FTH1, TUBB, IKZF2, HELZ, PCNA, ITGAL, JAK3, STAT1, STOM, EEF2, SCML4, EIF3J, NBAS, SCLT1, GPBP1L1, ANKHD1, SLC35H1, PDIA4, UBLCP1, CCND2, DUSP2, PET100, PDS5B, RNASEK, UBE2G1, CDV3, VAV3, TET2, CSTA, SLC20A1, SF3B2, NUMB, CA5B, SPN, RBBP6, TMEM131, NAA10, SS18, NDUFA11, CSNK1A1, VPS13C, RIC1, YWHAZ, KAT7, CD36, MICOS10, RPS27A, EFCAB14, STARD7, USF2, ZNF33A, GZMB, SRSF3, RGS19, MARCHF6, ATP5F1D, NUP98, SMAP2, ATP5ME, DNAJA2, PLP2, PPM1B, RPS14, TERF2IP, ARID4B, MAP3K4, ERLEC1, PARVG, TIMM8B, SSH2, PRKD2, SHPRH, CST3, PAN3, TPP2, HIVEP3, JOSD1, PPP1R16B, NUMA1, CENPC, ELOB, CLDND1, SDHA, RAB37, TSC22D3, CCAR1, VKORC1, STAU1, EIF1, GNB2, KCTD20, SORL1, OXR1, GCHFR, RAPGEF6, SMAD2, SH3KBP1, CNOT4, UGGT1, BDP1, WDR37, FBXW2, RNF130, IRAK4, BTBD1, UBR4, SMC5, EPRS1, BCL9L, SNX14, STXBP5, TBK1, UROS, SUGP2, HIGD1A, SUPV3L1, SETX, PNPLA2, DEF6, YTHDC1, CAPZB, PRKCB, PICALM, TBX21, MARCHF7, MKLN1, DNAJC15, GOPC, GLUD1, IL17RA, PLCL2, LEMD3, ITK, BST2, STT3B, MED23, SP100, LITAF, SAR1B, IGF2R, PIK3AP1, UBR2, SRSF10, RBM33, HIGD2A, ZAP70, UBE4A, HTT, RBM39, PTPN4, STAT4, MDN1, UQCR11, SF3A2, CYTH1, S100PBP, GABARAPL1, RNF149, HNRNPLL, RAD51B, DPYD, PSMB7, TRAPPC6A, ADK, ZBTB1, VMP1, SCAPER, CRIP1, STMN1, NAMPT, ARHGAP15, PACS1, ERGIC3, CLIP4, CUX1, FBXO21, ESYT2, UBE3A, IKZF1, SLC38A1, DEFA4, STX16, POLD4, CEP57, CYBA, PUM1, ZC3H7A, RBM8A, COX7A2, PIP4K2A, HSPA8, TTC39C, TCEA1, CYB5R3, RPS29, DMXL1, ZNF431, CASP8, RPS11, OGDH, SURF4, GMDS, USO1, ISOC2, DIAPH1, CALM1, FYRD1, NUP50, MED15, GSPT1, USP24, RPL13, RBCK1, HACD4, SEPTIN9, HMGN3, SMNDC1, VCP, RPL18A, RASA3, BRD9, CLTC, DENR, WDR70, KLRB1, ZBTB7A, SNRPD1, ITPKB, COPA, TRPC4AP, S100A10, FKBP3, IMMP2L, EIF3E, NHP2, THEMIS, ABHD14A, OAS1, ACSL5, ARL6IP1, NUP214, EDEM3, AKAP13, SLFN5, ATP5MG, CCNT1, PDE4D, GNPAT, HSPA9, MYH9, ZFAND3, NEDD8, TIGIT, HSP90AB1, ELF2, SON, ASXL2, CEBPZ, AP1G1, BECN1, CAB39, DHX36, PPP2R5A, SMARCC1, GALNT11, TRAPPC10, RSL24D1, GOLGB1, HMBS, DYM, EPB41, PRKDC, CNOT2, PRP4K, PHF1, ELANE, PTPN11, ABHD2, PSPC1, CD52, STAT3, OSTM1, PTPRC, UVRAG, USP11, BSG, NPTN, KLHDC2, FLI1, WDFY1, ANKLE2, SECISBP2L, NUDT1, PSMF1, TPST2, PHACTR4, CHMP1B, BCL2, HLA-DPB1, RSBN1L, SNX1, SNX3, CALCOCO1, EP300, PLEKHA1, TULP4, C1orf56, HNRNPL, PIK3R1, HNRNPR, OLA1, CCDC93, GTF3C1, EIF4G3, NCOR2, MAP4K5, ITM2B, GBP1, RPL13A, SMARCC2, CCDC12, POLR2L, PCNX1, PLAA, KDM5A, DCP1A, COA8, ACTN4, CCDC88C, RALGAPA2, MX1, ADIPOR1, NRDC, CCNY, PFDN5, CAST, H3-3A, PAK2, GAPVD1, QKI, CTSC, UBE2Q2, SH3BP5, PHC3, CUL2, SIN3A, HSP90B1, MIER1, RNF4, LARP4B, EP400, RAP1A, IRF1, COMT, RNF13, UBL5, ZNF430, TAP1, MTG1, STAG2, STK38, TLE5, WWP1, PFDN2, LRCH3, DIDO1, ARHGEF1, TIMP1, SENP6, IFITM1, NEK9, USP48, HBM, CDC42EP3, COPB1, RNF10, PIN4, MALT1, LPP, ALAS2, WNK1, MON2, CBLB, LMAN1, CXXC5, STRAP, EMB, SNX6, ITGB1, EPSTI1, KIF21A, CYFIP2, HNRNPH3, MYBL1, ATP2A3, HLA-DRA, H1-10, ARPC4, ERN1, ATP5MC1, RAP1B, MAN2A1, TRPV2, BAZ1B, ADD1, RPL10A, PTPN1, SNRPD2, FAR1, HBA2, UQCRH, HERC2, SYNCRIP, VPS37B, KPNB1, DDX60, KLHL28, UROD, NUP153, URI1, PTPRE, HSD17B10, CEP85L, HNRNPF, GATA3, THADA, PJA2, ANKRD36B, DMAC1, RAPGEF1, SPATA13, PTGDS, BPTF, PPP6R3, RAB8B, ME2, SMG6, ITFG2, ATP5MJ, KPNA1, PIK3IP1, ANXA6, ARHGEF6, SCAMP3, NCK2, AOAH, M6PR, PSMB3, UBA1, BAZ2A, INPP5D, GPI, TMEM14C, R3HDM2, CD6, NICOL1, MT-ATP8, RBM6, USP47, ZBTB20, FAM13B, HIKESHI, RIOK3, INPP4B, ZNF106, YAF2, PARP14, GATAD2B, SUN2, TOR1AIP1, JAK1, NPC2, GLG1, CD99, SRP54, MAP4K1, FCMR, SYNRG, NDUFA3, UBE2B, UBE2L6, YY1, KLC1, ERAP2, MCL1, CALM2, KIDINS220, FUBP1, LMBRD1, SUCO, TGFBR2, NDUFB1, RAB11B, C18orf32, NDUFA13, GPCPD1, BHLHE40, SLC25A6, SYT11, ARID4A, MGA, ATP5PB, GLYR1, TMED10, PTMS, NAA16, GSTO1, SCAF11, PSMA6, MAT2A, GSK3B, TNRC6A, PPM1K, SLC25A39, IER3IP1, PITPNB, OGA, BORCS5, WAC, HLA-A, GPX1, BTG1, ZFR, APPL1, HDLBP, BUB3, CHCHD10, PIK3R5, NCOA1, CREBRF, RANBP2, FNDC3A, SRSF11, ITSN2, TRIM22, EWSR1, PTPRA, DYNC1I2, OCIAD1, PTGER2, TUBGCP2, DHX15, RAB3GAP2, C1orf52, NR1D2, ACAT1, ATP6V0C, ARHGEF3, NDUFC2, HBD, ANAPC5, EIF1AY, IKZF3, C12orf57, TNFAIP3, HPS1, RBL2, SOS2, CDKN2D, ADAM10, WDR82, FKBP5, UBR5, SREK1, SH3BP1, SNRPB2, CYCS, H1-2, ZC3H11A, HERPUD1, CAMKMT, CD74, SENP5, HMGXB3, MYO5A, MBD5, CD164, CUL5, IREB2, HPS3, PPIA, CNBP, COXFA4, PHIP, CPD, PTDSS1, INO80D, ERO1B, KPNA4, AAK1, EEF1D, ELOF1, RALGDS, TRAF5, LEPROTL1, SLC25A37, VPS4B, KAT6A, RPS6KA3, SDF4, B4GALT1, ADNP, CEP350, RPS6KA5, WASF2, RPL8, RPL10, EFR3A, TMX1, KTN1, PARP9, TCERG1, SUPT5H, H1-3, DOCK2, DR1, CNN2, TRERF1, CDKN1B, HNRNPH1, KLRC1, RUNX3, CREBBP, CALCOCO2, FGD3, SERF2, ZNF644, DAZAP2, SYTL3, PLEC, SERPINA1, PIKFYVE, RPS17, ANKRD17, NRF1, RAB9A, PHF21A, CASC3, PDIA3, AKNA, BNIP2, SP140, PI4KA, FOXN2, PPIP5K2, MRPL28, NDUFB2, DIAPH2, ATP2B4, BIRC6, LNPEP, TMEM50B, LCOR, KLF13, PHACTR2, LONP2, DNAJC1, VEZF1, TMEM87A, IQGAP2, ZFC3H1, PPP4R2, ABCC1, NUCB1, H2AC6, SQSTM1, PCLAF, TLN1, PIAS1, AGGF1, NFE2L2, FKBP1A, TESC, METAP2, GMFG, SLC7A5, ATP6V1F, PRRC2B, SNRPC, LAT2, HMGB1, CDC42SE2, NUDCD3, PSMA4, ETV6, ADAR, LATS1, NT5C3A, AKT3, OPA1, JADE2, UTP23, CNST, CAPN2, TIPARP, CNOT6L, S100A4, MTERF4, TMF1, SELENOT, CDK5RAP3, KMT2C, TASOR, PLEKHM1, TMSB4X, CHFR, ITGA4, TXK, AFG3L2, VCL, TBC1D5, WDR43, PARP15, TMPO, EIF6, LRRFIP1, CAMK2D, PPP2R2B, TMEM165, DGKD, TMEM160, RGS2, FBXO33, LRRC8C, DYRK1A, LUC7L2, LSP1, GATAD2A, ABLIM1, COX7B, CTR9, RBM17, RABEP1, LAG3, HBP1, CLEC2D, DDHD1, MAPK8, SASH3, LSM14A, SAMD9L, UBXN4, FDFT1, LAMTOR4, ATP5F1A, ADCY7, ARHGEF7, ARHGAP9, SLA, RRP1B, PLEKHA2, CHD8, ATP9B, TAF1D, CTNNB1, CD8A, EDRF1, ARHGAP25, USP22, SENP7, ARHGDIA, DNAJB14, KDM4C, EVI2B, PPP6C, FIP1L1, THUMPD1, CUL4A, ATOSA, RRBP1, MLLT3, TMED4, BIRC3, OSBPL3, PDCD4, ARCN1, TOP1, LPIN2, SREBF2, ZYX, SF1, DPP8, COX6B1, MICU2, TPR, DDX3Y, ANKIB1, XRN1, CTCF, GAB3, RIGI, NOP58, CLASP1, RHOA, NADSYN1, STK17B, HIPK1, TCF25, PIM1, ITGB7, KLF3, HLA-C, SF3A3, BORCS7, MT-ND4, LMBR1, EIF4G1, SRPK1, SPG7, PANK2, RNPC3, AKAP9, IFI44L, RAD23B, PSIP1, USP34, MRPL2, YY1AP1, DENND4C, TARS3, RPL38, APOL6, PHB2, CTSB, TRIM14, C1orf21, PTK2B, RPS16, LAGE3, TAGAP, ST3GAL1, SEC31A, ZMYM2, PRDX2, FBXL17, CDS2, CFLAR, NEMF, CDC37, NCOR1, PHF20L1, ATG13, FYB1, ATP8A1, NAP1L1, GORASP2, RNF216, TRRAP, RIPOR2, EIF4G2, SETD2, ZNF331, LGALS1, WHAMM, PAG1, HBB, HOOK3, BLVRB, CTSG, SMG1, RAB10, COX6C, GADD45GIP1, POLR2A, DDX21, UBE2F, SRSF7, ARHGAP26, UBA6, FLNA, TPM4, SRP14, GLCCI1, DYNLT1, NDUFS6, SRSF1, RFFL, GCC2, FAM177A1, PBXIP1, BLOC1S1, DNAJB1, ACBD6, SCFD1, PCGF5, SEL1L, REV3L, RERE, POLR2J3, MSN, ABI1, CLINT1, MT-CO3, MRPL51, CD3G, BTN3A3, SOAT1, DDX6, ATG16L2, KLF2, INPP4A, UBN1, CAMK4, PRNP, TMEM87B, SF3B4, GIGYF2, MIA3, KDM2A, MSL2, SCAF4, ZDHHC24, HMGB2, UBL3, COMMD3, ANO6, GLIPR1, RPN2, ITFG1, MDFIC, HSPA5, CAMK1D, ARF5, AP2M1, ADRB2, ABHD3, CSGALNACT2
Column: 41591_2025_3623_MOESM3_ESM.xlsx-Supplementary_Table5-Unnamed_75

Genes (1606): HLA-DRA, PRKACB, UBE2B, AZU1, DR1, RPS23, ARHGEF3, NAP1L1, PRKDC, ZFP36, C6orf89, TGFB1, RNF168, TPM3, LEF1, FKBP3, SEC61A1, NUP210, CYFIP2, GSTK1, ALKBH7, BNIP2, DHX9, UBE2G1, SEPTIN9, PPIB, MT1X, RAB37, ISCU, MYOM2, HERC5, PSME2, PCBP1, TUBB4B, ADGRE5, ZC3H11A, GAPDH, IQGAP2, MRPL41, ARID1A, PARP9, PIM2, TNIP1, MZB1, UBE2L6, LENG8, SH3BP5, RNF167, HIGD1A, TM9SF2, SLC20A1, ASCL2, CEMIP2, EMD, CNOT6L, FLII, AGTRAP, ACAP2, NDUFA11, ICE1, FAM178B, PHF3, ITGAL, ORAI1, SIRPG, REL, LSM14A, PPP1R18, DYNC1H1, SRRT, INO80E, PPM1K, KAT6A, HERC2, C1orf21, TSNAX, S100A12, LAPTM5, MAN1A2, MBTPS1, RAB2A, LY9, NCR3, SHFL, NDUFA6, PF4, MT2A, SRPK1, CYLD, PSMB10, USP34, HBA1, SNRNP70, PARP1, FGFR1OP2, CHD2, IRF2, CUL4A, PPM1M, HSP90AB1, F8A1, ELF2, HMGB2, ATP5MC1, RPL34, CEP350, STK17B, NUCB1, IDS, PTPN6, DCAF7, RNASET2, RPL38, SLC75A1, NUP98, RBM25, ARHGEF1, BCL9L, DYNC1I2, PDE4D, TAOK1, HBQ1, CCDC88C, ADSS2, SYNGR2, UROD, CDK2AP2, C12orf57, SLC25A6, RFTN1, MRFAP1L1, SRRM2, ARRDC1, KLF13, PECAM1, KLF6, BHLHE40, POLR1D, SERINC1, MAML2, CIB1, CMC1, CKS2, TBX21, PDE4B, ZDHHC20, STXBP2, UBE2Q2, ITFG2, ZNFX1, JCHAIN, GNG5, DDX6, NHERF1, BDP1, LPP, EPS15, PRRC2C, ITCH, RASSF1, IER3IP1, AKNA, CD44, RNF115, B4GALT1, LITAF, CHORDC1, MGAT1, TRIM27, LAMP1, SPEN, EP400, RETN, MPHOSPH8, RPL30, CD8B, DAXX, GPCPD1, SH3BP1, DTX3L, GOPC, RPS27A, LST1, EPSTI1, CDK17, SP3, SEPTIN6, PRRC2B, MYL12A, RPL35A, DNAJC1, APMAP, SLC4A1, SYTL1, CSNK2B, RPL35, ICAM3, SRGN, AASDHPPT, RPL9, THOC3, DUSP1, NDUFA13, FNBP1, MRPL34, SND1, SMAP1, UPP1, COPA, IGLL1, ZNF24, EMB, CHIC2, EVI2A, MYL12B, GNPTAB, NHLRC3, RNF125, ACAT1, PSMF1, IL2RG, RPL15, EIF4B, UBLCP1, IL17RA, ST6GAL1, HNRNPL, UBE2F, BAZ2A, TMC8, FYRD1, IARS2, YWHAQ, ABI3, PPP6R1, RAB8B, TCF25, ALAS2, GLUL, USP9X, CWF19L2, TC2N, SLC35E2B, FAM174C, MYCBP2, AIF1, ARPC3, CD81, ARL6IP1, SELENOW, TRADD, POLD4, CD47, CD59, SNRPE, RAB5IF, MT-ATP6, ACTN4, DOCK2, DDOST, ITSN2, KPNB1, CD7, EWSR1, MYO9B, AP1G2, ERLEC1, ARPC4, KLRB1, PHF1, PNRC1, TAF1D, SUPT5H, MRPL43, TERF2IP, TGFBR3, PRKCB, ROMO1, SPCS2, C12orf75, GIMAP1, ARF5, SLA, BATF, TMC6, SPTAN1, STIM1, KLRF1, SUPT6H, RAB1B, FAU, HLA-DPB1, ARL8B, SNX6, HIGD2A, HBD, NOP53, CSDE1, ARPC5L, BTG1, AK1, TOP2A, SCML4, RALA, ATXN7L3B, PRKAR2A, RPS17, RNF10, KANSL1, EFR3A, ADD1, ZFP36L1, APH1A, RNF145, PITPNC1, PSMC3, C15orf61, PPP1R12A, GPI, PTGDR, UTP23, RAP1B, GPRIN3, SERP1, PSMA4, RNF44, AOAH, PYCARD, METAP2, UHMK1, BLTP1, SF1, ADAM8, RBMX, GZMM, SLC38A10, ETFB, DENR, IQSEC1, PTMA, PMF1, NUCLEOLIN, CD55, CAST, PARP4, PUM2, NADSYN1, POLR2J3, YWHAZ, DPYD, SAFB, CLTC, PHYKPL, UQCRFS1, CD5, RPL10A, CD4, ATP6V0C, FCMR, RPS12, TOMM20, SMIM10L1, KRTCAP2, H1-2, TUT7, RSBN1, FRYL, MAPK1IP1L, FYN, ZFR, MED15, FAM53B, ABLIM1, MT-ND4, RPS27L, BUB3, NFATC3, ABHD17A, CCL5, CLPP, UBR2, CHD1, RPS6KA1, TFAM, EIF5B, IGF2R, MDM2, MYD88, SRSF11, PCNA, HLA-C, NR3C1, USP15, CDC37, AP2S1, SEPTIN7, CLINT1, FBL, STK10, ARIH2, HP1BP3, PCLAF, S1PR1, YME1L1, PLEK, SCAMP2, UBB, CLSTN3, MAP4K5, MRPS34, ARF1, CD99, MYH9, IFI44L, EIF1AY, FRG1, PIK3CD, IRF1, MT-ND2, CREBBP, LMNA, NCOA4, CST7, RPL27, STAT1, PREX1, LY6E, PFDN6, RPL4, LRRFIP1, AKR1C3, EVI2B, AUP1, CHST11, CERS2, SPSB3, SF3B3, MT1E, NDUFB1, STAT3, LSM5, HBM, FLNA, H1-3, NRBP1, RPS7, GLIPR1, EEF1A1, CAPRIN1, DEF6, SKP1, SLC44A2, NME1, BLVRB, MLEC, NUP50, MAD1L1, ANXA5, FXYD5, PRPF40A, HERPUD2, LNPEP, ARRB2, MLLT10, SDR39U1, NCKAP1L, CD53, TLN1, CRTAP, CD37, BIN2, TSC22D4, PDCD6, SSBP4, MPG, COPE, UVRAG, S100A11, LIME1, MCL1, RHOA, RGS14, DPP7, NCOR2, PGAM1, KDM2A, OSTF1, PLSCR1, MED6, KAT7, RPS13, SYF2, EGLN2, SYNRG, NUTF2, DOCK10, ATP8A1, PCBP2, SRSF4, BORCS7, EMC4, DDIT4, MPV17, OAS1, HDLBP, HLA-E, NDUFB8, KLF12, WDR1, POLR1H, CAP1, TSPYL2, CAPZB, NSD3, CD52, BTN3A1, DAZAP2, MRPL4, TTC39C, SMNDC1, PRR13, SMDT1, KIF2A, CFLAR, BRD2, HERC1, SON, CEBPZ, CNBP, CSKMT, SPN, HLA-DRB5, FUNDC2, KRAS, SORL1, ACIN1, C1orf162, DDX24, UBA52, ARHGAP9, PTPRE, SP100, ANXA2, PRTN3, CDC42EP3, CA2, ST3GAL1, RAC1, RPL19, EZR, RAP2B, MT-CYB, MBP, RGS2, PKN2, PSMA6, DENND4C, TLK1, PRDX2, FBXL5, CAPN2, SEPTIN1, PUM1, PAK2, LPIN2, GTF3C1, PLAAT4, PPM1G, IQGAP1, MKNK2, DNAJC3, NUDT21, KCNAB2, LRP10, ASCC3, EIF3J, CNOT2, H2AZ1, BIRC6, NFAT5, SBDS, CD46, CCL4, CBX3, DGKZ, SHISA5, APOL6, SYNGR1, EEF2, GIT2, CMC2, PIK3R5, MTDH, CD74, EEF1B2, CSTB, GNG2, OAS2, HK1, CCND3, EIF3L, OTUB1, CDK5RAP3, EPRS1, VPS26B, ARHGEF6, MRPL10, ZZEF1, RASA3, RANBP1, RNF19A, DIP2A, DCAF5, WBP1, UBAC2, JUNB, HECTD1, RALY, EHMT1, NME3, RPL12, ZFP36L2, COMMD6, SPTBN1, VIM, SIGIRR, RPS26, FLT3LG, ANKRD11, RPLP2, PDCD6IP, AIP, SURF4, PSMD9, DENND1C, OPTN, CCDC107, ITGB2, CALR, GOLM2, DUSP2, TMEM50A, DHRS7, ZYX, CMTM3, PTPN22, MAP4, CXCR4, GZMA, DYNLL1, GUK1, PPBP, SYNE2, CYB561D2, RPL14, ILK, ETNK1, RPS14, PIAS1, TGS1, PSMA5, GPSM3, JAK1, LARP7, HIF1A, SMIM7, TAPBP, RPS29, CABIN1, RABEP1, CHD4, ATP5MJ, CDK12, AFG3L2, NME2, PSD4, PARP10, BTG2, WNK1, ATP5MC3, PLAC8, ARL2, IRF7, HLA-DPA1, VPS13A, ASH1L, COMT, ANXA6, HNRNPA2B1, SSR3, CKS1B, IFITM2, TMF1, RASSF5, RAB29, DEK, STK4, GYPB, MYL4, ZNF106, EIF4A2, TMEM123, PDLIM2, RSBN1L, KMT2A, H2AC6, ADIPOR1, VHL, ARHGDIB, TRIP12, PLP2, SF3A1, PRKCQ, TMBIM4, ATP5PO, MCM7, TARS3, DGKD, GNB2, HBG2, AP1M1, SLC25A3, HSPA8, COX16, CALM1, PTPRC, ACTB, FLI1, KLF3, SH3BGRL3, CBLB, POLR2J, PAFAH1B1, TP53I13, IFITM3, TSC22D3, CD63, TXK, REEP5, TWF2, SMC5, CA1, TOMM5, ISG15, ADGRG1, PAXX, ZNF638, PTGDS, TAGLN2, TACC1, AHNAK, VAMP5, KIF5B, CDC42, CNPY2, NPTN, RPL26, TRIM22, ERP29, RNF7, INPP4B, GAK, RPL7, ATF7IP, ITGB1, GYPA, SF3B1, TBC1D10C, GPR183, SUMO2, TIGIT, YTHDC1, BCL7B, SLC25A37, UTY, ATP2B4, RAD21, STING1, CD3D, OGDH, GOLPH3, C18orf32, ZBTB1, LTAP1, CFL1, GIMAP7, RPL3, DOCK8, RC3H2, A1BG, BLOC1S1, GNA13, RAC2, SMG1, MRPL23, BTN3A3, TMBIM6, CCND2, ATP5F1B, SARAF, BCAP31, SYTL2, TMPO, EVL, PATL2, MEA1, TRPM7, MYBL1, SLFN12L, NLRC3, GBP1, TIAL1, FMNL1, RNF149, SH2D2A, CRIP1, CDK6, XPO1, SUPT20H, HINT1, ATP5MC2, CYB5R3, MIER1, ZNF217, PGGHG, PRRC2A, RASAL3, INPP4A, PRKAR1A, FKBP5, TUBA1B, HBB, VCP, ANXA11, PPIA, STARD7, PLEC, USP28, CTSB, PSMB8, UBQLN1, NAA10, VEZF1, GIMAP4, CD79A, RBM33, INPP5D, PYHIN1, AP3B1, AQP3, EIF2AK2, PPP4R2, EIF3K, USP4, MAT2B, SPAG9, MAP7D1, PPP1R10, FNBP4, PTMS, SMARCC1, MX1, ITK, TAP1, LPCAT1, TPM4, ATP5F1E, ACTG1, MIEN1, CDKN1B, HMOX2, YWHAB, PNRC2, HLA-F, CDC50A, VSIR, ATF4, TLE5, LCP1, ERN1, HM13, RAB6A, CALCOCO2, FBXW5, H1-4, TSEN54, GSK3B, TRIM4, ATP5IF1, CIAO1, LSP1, DNAJA2, XRCC5, SETX, NAXE, HNRNPU, EFHD2, PPP1CA, CNPY3, FLOT2, TSPAN14, RPL22, VAMP2, SNX5, OST4, NIBAN1, UTRN, MTFP1, SFXN1, G3BP2, EPB41, ATRX, IL7R, STMN1, HSPA5, IFI6, XRN2, F2R, NAPA, GLRX, SECISBP2L, RB1, EIF4A1, EIF4G1, KHDRBS1, HMGN4, DRAP1, UBE2D2, CEP57, STK38, C1orf56, LTB, TBC1D1, CLSTN1, RPL23A, SECISBP2, SETD5, LYST, RBM17, PGK1, NONO, RRP1B, TPST2, S100A6, TXN, CHD3, RESF1, FCER1G, RAB10, VPS36, RIPOR2, TAGAP, MSN, ATP5ME, CCDC12, DHX36, TASOR, PDCD5, EIF3E, HLA-B, VCL, SPCS3, SEC13, PPP3CC, HCST, ANKLE2, ELOF1, XRN1, SLC25A5, SQSTM1, SEMA4D, EML4, VPS4B, CCDC66, AKAP13, PARP15, RELA, HNRNPH2, DDX60, AAK1, ZBTB38, CYTH1, GON4L, SAT1, COTL1, NDUFA9, SKAP1, MIF, LCK, MDH2, PARP8, FCGRT, UBN1, USB1, ARAP2, RNF213, NIN, FERMT3, ATP5PD, SMARCA5, EPC1, ST8SIA4, MAX, EMP3, TRPC4AP, COX5A, REST, COX6A1, PRKCH, SPON2, DCTN1, WDR82, MTPN, LIX1L, NACA, SYNE1, TUT4, HSPA9, ETS1, USF2, ATP1A1, GRK6, MT-ND6, NLRC5, PCED1B, MORC3, SRSF1, RAB14, USP10, CHCHD10, TMEM179B, ZAP70, MT-CO3, GBP5, P2RY8, DEFA4, FAM111A, NUP214, PTGES3, DDX17, TMSB4X, EHD1, FOS, FBXO9, HNRNPH3, KXD1, SAMHD1, NLRP1, RGS10, CAPN7, CFD, RPN1, COA8, SMU1, SNRNP200, CANX, COMMD3, DOCK11, CD6, PSMB9, LCP2, SLAMF6, ARID4B, TYROBP, ARCN1, AFF1, CAMP, SLFN5, KMT2C, PIM1, PPP1CC, THOC7, MICOS10, PTPN11, GMIP, RHOC, CTSD, UQCRB, LAG3, BIN1, MVP, SPOCK2, TRIM44, BRD4, ACTR3, S100A10, NCF1, RAP1GDS1, MPO, API5, SERPINB1, ARHGAP4, SDHA, NPM3, PPP6R3, LRBA, CD36, DDX5, SP140, MOB1A, G3BP1, PPDPF, UBXN4, NEDD8, SNRPN, CPT1A, LRPPRC, ZC3HAV1, KDM5A, BECN1, CCNH, ACTR2, CDC14A, CD8A, SENP6, ARL6IP5, ARHGAP45, NPDC1, TMEM109, SNX17, EIF5, CST3, RNF216, S1PR5, TMUB1, CALCOCO1, TIMM13, JADE2, LPXN, RNASEH2C, CD3E, OSBPL9, ZC3H18, SIRAL2, PHF11, ABHD14B, TNKS2, MGAT4A, SNX1, DGKA, BCL2, CTSW, DEFA3, SF3B4, MON2, RPS11, ADD3, STOM, NRDC, SF3A2, WDR37, LSM12, RSL24D1, MTCH1, BST2, CCDC85B, TGOLN2, NPEPPS, TPR, SERINC3, LLPH, TEX264, TRPV2, UBA1, PSMB7, POGZ, CNPPD1, SETD2, RPS27, CA5B, CALM3, PPP6C, CDC42SE1, RBM39, SAMD9L, LYRM4, SF3B2, ID2, PPP2R2B, UBR5, PHF20, ARF6, SMARCA2, FIP1L1, YBX1, RBL2, IL10RA, TRANK1, CIAO2B, OFD1, PLAAT3, GOLGB1, SLAIN2, PDE3B, RPL36A, PTPRCAP, ELANE, RASA2, MCUB, TMED10, EFCAB14, HERPUD1, TMBIM1, RPL27A, PTPN1, VCPIP1, C1orf52, OSTM1, RPS20, LUC7L2, CDC42SE2, CHMP1B, YY1, SLC4A7, MRPL1, CYTIP, CARHSP1, RPL31, PDIA3, MIA3, CSNK1A1, ERCC5, EMG1, PPP3CA, RHOH, SRPRA, TNFRSF1B, GNAI2, TMED4, MT-CO2, NAAA, CD3G, FDFT1, THEMIS, PFN1, RASGRP2, PTBP3, RPL28, NFKBIA, DENND2D, TMOD3, RALGDS, USP22, SUDS3, TNRC6B, SVIP, RANBP2, RAB24, ECH1, TLE4, UQCR10, SELPLG, TRAM1, ARHGAP25, NKG7, LBR, TINF2, UCP2, PRDM1, APBB1IP, MT1F, SSH2, FTH1, GLUD1, CALM2, EEF1E1, ADAR, CD84, CD160, RAB11B, CIAO2A, SLC39A3, PARP14, AFF4, SDHAF2, PRF1, FCRL6, NOL7, TMX4, SMCHD1, CASP8, SYTL3, RSF1, GBP4, PRNP, SRP19, POMP, ARHGDIA, SERPINB9, RPSA, MLLT6, ANKRD17, MAP4K1, TCF12, IKZF3, CELF2, SLAMF7, GATAD2B, HEMGN, ZEB2, FYTTD1, HNRNPUL1, DNAJB1, NME4, PSMA2, ADAM10, UBR4, TNFAIP3, TCEAL8, GNPTG, WAPL, FAM13B, MFNG, TNFRSF14, KAT8, LAT, TADA3, TNIK, LSM3, ARGLU1, HMBS, FOXN2, MBNL1, GLG1, VPS13C, PXN, LONP2, SLIRP, MAT2A, CASC3, MT-ND4L, MACF1, PPP4R3B, MTA2, KLRG1, DIAPH1, ERICH1, RALGAPA1, CORO1A, TRIM14, MED10, RPS10, PTTG1, RPS16, RAB5C, NICOL1, IGFBP7, SCAF4, FPGS, TENT5C, SRPK2, SCAMP3, CLIC1, IMP3, DDB1, IKZF1, CX3CR1, ILF3, RPN2, GRB2, CAMK4, HLA-DRB1, CD79B, MRPL55, HUWE1, PARVG, CDC25B, DCP2, MAPRE2, LBH, RPLP1, SLC38A1, WASF2, HPS1, RPL37A, KDELR1, PSMA1, LPIN1, CHMP4A, NMT1, FAM133B, DIDO1, GNLY, TBCA, POLR2A, RPS28, AGTPBP1, ESYT1, CISD3, AATF, PCGF5, PSME1, ITGA4, RUNX3, ITM2B, SMAP2, RNF4, RPLP0, ABHD14A, UBE3A, EP300, MLF2, RPL21, DDX3Y, KCNA3, PHB2, OGT, PNPLA2, MRPL12, RPS2, MX2, SLA2, RC3H1, NCOR1, SRSF9, RPS6, EIF2S2, AKIRIN2, TRA2B, NDUFC2, LYZ, PIK3R1, PRPF8, ZFAND3, CXCR3, TMEM18, HSP90B1, CCNI, SIT1, SFSWAP, TUBB, SIPA1, PRPF6, TGFBR2, PCM1, VKORC1, RABGAP1L, TBCB, GRK2, PSMC1, EIF4H, LCN2, KMT2E, NFATC2, NSA2, RPL7A, CNN2, ZNF292, RGS19, MT-ATP8, TCEA1, STAT4, WASHC3, AGGF1, SLC38A2, PFKP, NIPBL, ARL4C, CDC73, LSM8, ANAPC5, APPL1, BRWD1, SIN3A, GNAS, AHSP, MAP3K8, EIF4G2, TMEM219, METTL26, ATP5F1D, SLC3A2, HSPA4, TMEM14C, YARS1, ISG20, XAF1, ARHGAP30, CLIC3, IFITM1, NMT2, TNFAIP8, WAS, SH3KBP1, HMGN2, TYMS, H4C3, BPTF, DDHD1, GZMH, TMSB10, NDFIP1, PSIP1, SPG11, GRSF1, GABARAP, CSK, BAZ1B, ANKRD44, RNPC3, RPL22L1, FYB1, TCIRG1, CKLF, SP140L, IFI44, HMGB1, ATP2A3, ITGB7, RECQL, BABAM1, ZNF800, PKM, NSD1, TPP2, RPL37, JAK3, RABAC1, LRRFIP2, RPS3A, RPS21, NDUFC1, EPB42, UBXN1, SMARCC2, SLC25A36, IL6ST, SEC31A, DPM1, TMED5, SMIM29, ACBD6, KLRC1, M6PR, RHOF, PPP1R2, TUBA4A, USP3, DNAJC15, RBCK1, STK17A, PBXIP1, PEPD, RUNX1, PTGER4, PFDN4, R3HDM4, XBP1, RPL17, ROCK1, ANKRD10, ZFC3H1, SDF4, GOLGA4, UBTF, PLCG1, SNRPB2, PHC3, S100A9, RPL13A, RIGI, KLF1, TOR1AIP1, COX8A, PTK2B, TTC17, RAB9A, HBA2, SASH3, NUMA1, SNRPA, LIMD2, ATXN2L, KLF2, WIPF1, MTLN, CSRP1, CTSC, CHURC1, PPP2R1A, PDE6D, RPL23, MYO1G, JMJD1C, PTGER2, HCLS1, TBC1D5, DTD1, HNRNPF, CYBC1, GDI1, SMIM1, CTSG, CD247, NFKBIZ, WHAMM, WDR33, RHOG, LMAN1, OXNAD1, USP48, TRMT112, DNM2, CNST, HNRNPM, SUN2
Column: 41591_2025_3623_MOESM3_ESM.xlsx-Supplementary_Table5-Unnamed_84

Paper: PMC12176642 (part 9 of 10)
